Paper: PMC9154743
Source: Rummagene, which extracts columns of genes from supplementary tables. Genes are given as human symbols even where the study used another organism, and not in the table's order.

Column: elife-69802-supp6.xlsx-Supp_File6_Acetyl_Protein_Int-Gene_names
Caption: in the pre-HIIT samples, we ranked the abundance of acetylated proteins within skeletal muscle (**Supplementary file 6**)  Summed acetylation intensity per protein
Genes (382): AAMDC ACAA2 ACAD9 ACADM ACADS ACADVL ACAT1 ACO2 ACOT13 ACOT2 ACOT9 ACSF2 ACSS2 ACTB ACTBL2 ACTN2 ACTN3 ACYP2 ADIRF ADSL ADSS1 AFG3L2 AGL AHNAK AK1 AK3 AKR7A2 ALDH2 ALDH4A1 ALDH5A1 ALDH6A1 ALDH7A1 ALDH9A1 ALDOA AMACR AMPD1 ANXA2 ANXA5 ANXA6 APOA1 APOA2 APOC1 ASPH ATP2A1 ATP2A2 ATP5F1A ATP5F1B ATP5F1C ATP5F1D ATP5F1E ATP5IF1 ATP5MG ATP5PB ATP5PD ATP5PF ATP5PO AUH BANF1 BCAT2 BIN1 BLVRA BPHL C3 CA1 CA2 CA3 CAPZB CARS1 CASQ1 CASQ2 CAT CAVIN1 CAVIN2 CAVIN4 CCDC7 CCT6A CFL1 CHCHD3 CKB CKM CKMT2 CLYBL CMBL COQ10B COQ3 COQ9 COX17 COX4I1 COX5B COX6B1 COX7A2L COXFA4 CPT2 CRAT CRYAB CRYZ CS CSRP3 CSTB CTSD CYB5R1 CYCS DAG1 DCD DCN DCXR DECR1 DES DHTKD1 DLAT DLD DLST DMD DNAJA2 ECHDC1 ECHDC3 ECHS1 ECI1 ECI2 EEF1A1 EEF1A2 EEF1G EEF2 ENO1 ENO2 ENO3 ESD ETFA ETFB EZR FABP3 FASN FAU FGG FH FHL1 FKBP1A FKBP3 FLNA FLNC FTH1 GAPDH GATD3 GBE1 GCDH GLO1 GLUD1 GOT1 GOT2 GPD1L GPI GPT GPX1 GRAMD4 GRHPR GSTO1 GSTZ1 H1-0 H1-2 H1-4 H2BC12 H3-3B H4C1 HADH HADHA HADHB HAGH HBA1 HBA2 HBD HIBADH HIBCH HINT1 HK1 HMGA1 HMGCL HP HSDL2 HSP90AA1 HSPA1B HSPA2 HSPA8 HSPA9 HSPB1 HSPB7 HSPD1 HSPE1 IARS2 IDH2 IDH3A IDH3B IMMT IMPA1 ISYNA1 IVD KLHL41 KMT2C KTN1 L2HGDH LAP3 LDHA LDHB LGALS1 LMNA LMNB1 LMNB2 LUM MAPK12 MB MCCC1 MCU MDH1 MDH2 MECP2 MMAB MMUT MOCS1 MPC2 MRPL19 MSN MT-ATP8 MTLN MUSTN1 MYBPC1 MYBPC2 MYH1 MYH2 MYH3 MYH4 MYH7 MYL1 MYL11 MYL2 MYL3 MYL6 MYOM1 MYOM2 MYOT MYOZ1 MYOZ2 NAA50 NCBP1 NDUFA10 NDUFA2 NDUFA7 NDUFA9 NDUFAB1 NDUFB3 NDUFB6 NDUFB9 NDUFS1 NDUFS5 NDUFS6 NDUFV1 NDUFV2 NEB NIPSNAP2 NIPSNAP3A NIPSNAP3B NIT2 NNT NONO NPEPPS NPM1 NQO2 NR3C1 NUTF2 OGDH OGN OXCT1 PAFAH1B2 PAPSS1 PARK7 PCCB PDHA1 PDHX PDLIM2 PDLIM3 PDLIM5 PFKM PGAM2 PGK1 PGM1 PHB1 PITRM1 PKM PLEC PLIN4 PLS3 PNLIP PNPT1 PPIA PPIF PRDX1 PRDX2 PRDX3 PRDX5 PRDX6 PRKACA PTGES3 PTMS PTRHD1 PYGM RAD23A RANBP1 REEP5 RTN4 RYR1 S100A1 S100A10 SAFB SARS2 SDHA SDHB SDR39U1 SELENBP1 SELENOH SERPINA1 SERPINC1 SIRT5 SLC25A12 SLC25A3 SLC25A4 SLC25A5 SMTNL1 SOD1 SOD2 SPATA20 SPR SPTB SRL SSBP1 ST13 STIP1 STOML2 SUCLA2 SUCLG1 SUCLG2 SUMO2 SYNPO2 TALDO1 TATDN1 TEKT5 TF THUMPD2 TMLHE TNNI1 TNNI2 TNNT1 TNNT3 TPI1 TPM1 TPM2 TPM3 TPM4 TPR TRAP1 TRDN TRIM72 TST TTN TUBA1B TUBA4A TUBAL3 TUFM TXNDC17 UBB UBE2M UQCRB UQCRC1 UQCRC2 VAPA VCL VCP VDAC1 VDAC3 VIM XRCC6 YWHAG YWHAZ ZWILCH ZZEF1

Column: elife-69802-supp4.xlsx-Supp_File4_Acetylome_Identifie-Gene_names
Caption: 7 of the participants. We identified a total of 1990 acetyl-sites on 664 proteins (**Supplementary file 4**)  Identified acetyl-sites
Genes (601): AAMDC ABCB10 ABHD10 ABHD11 ACAA2 ACAD9 ACADM ACADS ACADVL ACAT1 ACLY ACO2 ACOT13 ACOT9 ACSF2 ACSF3 ACSL1 ACSS2 ACTBL2 ACTN2 ACTN3 ACYP2 ADHFE1 ADIRF ADSL ADSS1 AFG3L2 AGL AGMAT AHCY AHNAK AHSG AIFM1 AK1 AK2 AK3 ALDH1A1 ALDH1B1 ALDH1L1 ALDH2 ALDH4A1 ALDH5A1 ALDH6A1 ALDH7A1 ALDH9A1 ALDOA ALDOC AMACR AMPD1 ANK1 ANKRD1 ANKRD2 ANXA5 ANXA6 APOA1 APOA2 APOB APOBEC2 APOC1 APOD ASPH ASPN ATIC ATP2A1 ATP2A2 ATP5F1A ATP5F1B ATP5F1C ATP5F1D ATP5F1E ATP5IF1 ATP5ME ATP5MG ATP5PB ATP5PD ATP5PF ATP5PO ATPAF2 AUH BANF1 BCAT2 BCKDK BIN1 BLVRA BPHL BRPF1 C3 CA1 CA2 CA3 CALR CANX CAPZA2 CAPZB CARS1 CARS2 CASQ1 CASQ2 CAST CAT CAVIN1 CAVIN2 CAVIN4 CCDC7 CCT6A CCT8 CD36 CDC42 CDH13 CFL2 CHCHD3 CISD1 CISD3 CKB CKM CKMT2 CLYBL CMBL CNTLN COL1A2 COL6A1 COQ10A COQ10B COQ3 COQ6 COQ7 COQ9 COX17 COX4I1 COX5A COX5B COX6B1 COX7A1 COX7A2 COX7A2L COXFA4 CPPED1 CPT2 CRAT CREBBP CRYAB CRYZ CS CSRP3 CSTB CTSD CYB5R1 CYB5R3 CYC1 CYCS CYRIB DAG1 DBI DBT DCD DCN DCXR DECR1 DES DHTKD1 DLAT DLD DLST DMD DNAI3 DNAJA2 DUSP3 DYSF ECH1 ECHDC1 ECHDC3 ECHS1 ECI1 ECI2 EEF1A2 EEF1G EEF2 ELOC ENO1 ENO3 ENSA ENTPD1 EP300 ESD ETFA ETFB ETFDH FABP3 FAHD1 FAM162A FAM185A FANCI FASN FAU FBP2 FBXO7 FECH FGA FGB FGG FH FHL1 FHL3 FKBP3 FLNC FNBP1L FTH1 GALR1 GAPDH GATD3 GATM GBE1 GC GCDH GCSH GFM2 GLO1 GLRX GLRX5 GLUD1 GOT1 GOT2 GPD1 GPD1L GPI GPT GPX1 GRAMD4 GRB2 GRHPR GRK4 GSR GSTK1 GSTO1 GSTP1 GSTZ1 GYS1 H1-0 H1-2 H1-3 H1-4 H1-5 H2BC18 H4C1 HADH HADHA HADHB HAGH HARS2 HBA1 HBB HBD HDDC3 HDHD2 HIBADH HIBCH HINT1 HK1 HMGA1 HMGCL HMGCS2 HP HP1BP3 HSD17B10 HSDL2 HSP90AB1 HSPA2 HSPA5 HSPA8 HSPA9 HSPB1 HSPD1 HSPE1 IARS2 IBA57 IDE IDH1 IDH2 IDH3A IDH3B IDH3G IDI2 IGFN1 IMMT IMPA1 IPMK IQGAP1 ISOC2 ISYNA1 ITPRID1 IVD KARS1 KGD4 KLHL41 KMT2C KMT2D KTN1 L2HGDH LACTB LAP3 LCMT1 LDB3 LDHA LDHB LGALS1 LMCD1 LMNA LMNB2 LRPPRC LTA4H LUM LYPLA1 MACROD1 MACROH2A1 MAP4 MAPK12 MB MCCC1 MCEE MCU MDH1 MDH2 MECP2 MECR MEF2D METTL25B MFAP1 MFAP4 MMAA MMAB MMUT MOCS1 MPC2 MRPL12 MRPL19 MRPL47 MRPS22 MRPS23 MRPS27 MRPS7 MRPS9 MRS2 MSN MT-ATP8 MTLN MUSTN1 MYBPC1 MYBPC2 MYH1 MYH2 MYH3 MYH4 MYH6 MYH7 MYH9 MYL1 MYL11 MYL2 MYL3 MYL4 MYL6B MYOM1 MYOM2 MYOM3 MYOT MYOZ1 MYOZ2 NAA50 NADK2 NARS2 NCBP1 NCOA2 NDRG2 NDUFA10 NDUFA2 NDUFA5 NDUFA7 NDUFA8 NDUFA9 NDUFAB1 NDUFB3 NDUFB6 NDUFB9 NDUFC2 NDUFS1 NDUFS2 NDUFS3 NDUFS5 NDUFS6 NDUFS8 NDUFV1 NDUFV2 NDUFV3 NEB NEXN NFIB NIF3L1 NIPSNAP2 NIPSNAP3A NIPSNAP3B NIT2 NLRX1 NNT NONO NPEPPS NPM1 NQO2 NR3C1 NT5C NT5DC3 NUCLEOLIN NUDT21 NUTF2 OCIAD1 OGDH OGN OXCT1 OXSM P4HB PACSIN3 PAFAH1B2 PAPSS1 PARK7 PARS2 PCCA PCCB PCIF1 PDCD5 PDHA1 PDHB PDHX PDK2 PDLIM2 PDLIM3 PDLIM5 PDLIM7 PDPR PFKL PFKM PFN2 PGAM2 PGD PGK1 PGM1 PHB1 PHKA1 PHPT1 PITRM1 PKM PLCD4 PLEC PLIN4 PLN PLS3 PMPCA PNLIP PNPO PNPT1 PPA2 PPIA PPIF PPT1 PRDX1 PRDX2 PRDX3 PRDX5 PRDX6 PRELP PREP PRKRA PRPF40B PSMA2 PTGES2 PTGES3 PTMS PTRHD1 PVALB PYGM RAB10 RAD23A RAN RANBP1 REEP5 RIDA RIPK4 RNPEP RPL10A RTF1 RTN3 RTN4 RTN4IP1 RYR1 S100A1 S100A10 S100A4 S100A6 SARNP SARS2 SDHA SDHB SDR39U1 SEC14L3 SELENBP1 SELENOO SERPINA1 SERPINB6 SERPINC1 SERPINF2 SGMS1 SHMT2 SIRT5 SLC25A12 SLC25A24 SLC25A3 SLC25A4 SLC25A5 SLMAP SMC3 SMTNL1 SMYD1 SMYD3 SOD1 SOD2 SPATA20 SPR SPTA1 SPTB SRI SRL SSBP1 SSX2IP STIP1 STOML2 SUCLA2 SUCLG1 SUCLG2 SUPV3L1 SYCP1 SYNPO2 TALDO1 TATDN1 TCAP TCP1 TEKT5 TF THUMPD2 TMLHE TMOD4 TMSB4X TNNI1 TNNI2 TNNT1 TNNT3 TPI1 TPM1 TPM2 TPM3 TPM4 TPR TPT1 TRAP1 TRDN TRIM72 TRPM8 TST TTN TUBA4A TUFM TXN TXN2 TXNDC17 TXNRD2 UBE2M UBE2N UBN2 UGP2 UNG UQCC2 UQCRB UQCRC1 UQCRC2 VAMP5 VAPA VAPB VCL VCP VDAC1 VDAC2 VDAC3 VIM VWA8 WARS2 WDR1 XRCC6 YARS2 YWHAG YWHAZ ZFR ZWILCH ZYX ZZEF1

Column: elife-69802-supp8.xlsx-Supp_File8_ACI_txt-Gene_names
Caption: within skeletal muscle, we estimated the relative stoichiometries of acetyl-sites using abundance-corrected intensities (ACI) (**Supplementary file 8**)  Abundance corrected intensities (ACIs) of acetyl-sites pre-HIIT
Genes (331): AAMDC ACAA2 ACAD9 ACADM ACADS ACADVL ACAT1 ACO2 ACOT13 ACOT9 ACSF2 ACSS2 ACTBL2 ACTN2 ACTN3 ACYP2 ADIRF ADSL ADSS1 AFG3L2 AGL AHNAK AK1 AK3 ALDH2 ALDH4A1 ALDH5A1 ALDH6A1 ALDH7A1 ALDH9A1 ALDOA AMPD1 ANXA5 ANXA6 APOA1 APOA2 APOC1 ASPH ATP2A1 ATP2A2 ATP5F1A ATP5F1B ATP5F1C ATP5F1D ATP5IF1 ATP5MG ATP5PB ATP5PD ATP5PF ATP5PO AUH BANF1 BCAT2 BIN1 BLVRA C3 CA1 CA2 CA3 CAPZB CARS1 CASQ1 CASQ2 CAT CAVIN1 CAVIN2 CAVIN4 CCT6A CHCHD3 CKB CKM CKMT2 CLYBL CMBL COQ3 COQ9 COX17 COX4I1 COX5B COX6B1 COX7A2L COXFA4 CPT2 CRAT CRYAB CRYZ CS CSRP3 CSTB CTSD CYB5R1 CYCS DAG1 DCN DCXR DECR1 DES DHTKD1 DLAT DLD DLST DMD DNAJA2 ECHDC1 ECHDC3 ECHS1 ECI1 ECI2 EEF1A2 EEF1G EEF2 ENO1 ENO3 ESD ETFA ETFB FABP3 FGG FH FHL1 FKBP3 FLNC FTH1 GAPDH GATD3 GBE1 GCDH GLO1 GLUD1 GOT1 GOT2 GPD1L GPI GPT GPX1 GRHPR GSTO1 GSTZ1 H1-0 H1-2 H1-4 H4C1 HADH HADHA HADHB HAGH HBA1 HIBADH HIBCH HINT1 HK1 HMGA1 HMGCL HP HSDL2 HSPA2 HSPA8 HSPA9 HSPB1 HSPD1 HSPE1 IARS2 IDH2 IDH3A IDH3B IMMT IMPA1 ISYNA1 IVD KLHL41 KTN1 L2HGDH LAP3 LDHA LDHB LGALS1 LMNA LMNB2 LUM MAPK12 MB MCCC1 MCU MDH1 MDH2 MECP2 MMAB MMUT MPC2 MRPL19 MSN MT-ATP8 MYBPC1 MYBPC2 MYH1 MYH2 MYH4 MYH7 MYL1 MYL11 MYL2 MYL3 MYOM1 MYOM2 MYOT MYOZ1 MYOZ2 NAA50 NDUFA10 NDUFA2 NDUFA7 NDUFA9 NDUFAB1 NDUFB3 NDUFB6 NDUFB9 NDUFS1 NDUFS5 NDUFS6 NDUFV1 NDUFV2 NEB NIPSNAP2 NIPSNAP3A NIPSNAP3B NIT2 NNT NONO NPEPPS NPM1 NQO2 NUTF2 OGDH OGN OXCT1 PAFAH1B2 PARK7 PCCB PDHA1 PDHX PDLIM2 PDLIM3 PDLIM5 PFKM PGAM2 PGK1 PGM1 PHB1 PITRM1 PKM PLEC PLIN4 PLS3 PNPT1 PPIA PPIF PRDX1 PRDX2 PRDX3 PRDX5 PRDX6 PTGES3 PTMS PTRHD1 PYGM RAD23A RANBP1 REEP5 RTN4 RYR1 S100A1 S100A10 SARS2 SDHA SDHB SDR39U1 SELENBP1 SERPINA1 SERPINC1 SIRT5 SLC25A3 SLC25A4 SMTNL1 SOD1 SOD2 SPATA20 SPR SPTB SRL SSBP1 STIP1 STOML2 SUCLA2 SUCLG1 SUCLG2 SYNPO2 TALDO1 TATDN1 TF TMLHE TNNI1 TNNI2 TNNT1 TNNT3 TPI1 TPM1 TPM2 TPM3 TPM4 TPR TRAP1 TRDN TRIM72 TST TTN TUBA4A TUFM TXNDC17 UBE2M UQCRB UQCRC1 UQCRC2 VAPA VCL VCP VDAC1 VDAC3 VIM XRCC6 YWHAG YWHAZ

Column: elife-69802-supp5.xlsx-Supp_File5_Acetylome_Quantified-Gene_names
Caption: quantified 1263 acetylated sites on 464 proteins within skeletal muscle (Figures 1G and 4A, **Supplementary file 5**)  Quantified acetyl-sites and their regulation by HIIT
Genes (415): AAMDC ACAA2 ACAD9 ACADM ACADS ACADVL ACAT1 ACO2 ACOT13 ACOT9 ACSF2 ACSL1 ACSS2 ACTBL2 ACTN2 ACTN3 ACYP2 ADHFE1 ADIRF ADSL ADSS1 AFG3L2 AGL AHNAK AK1 AK3 ALDH2 ALDH4A1 ALDH5A1 ALDH6A1 ALDH7A1 ALDH9A1 ALDOA AMACR AMPD1 ANXA5 ANXA6 APOA1 APOA2 APOC1 APOD ASPH ATP2A1 ATP2A2 ATP5F1A ATP5F1B ATP5F1C ATP5F1D ATP5F1E ATP5IF1 ATP5MG ATP5PB ATP5PD ATP5PF ATP5PO AUH BANF1 BCAT2 BIN1 BLVRA BPHL BRPF1 C3 CA1 CA2 CA3 CAPZB CARS1 CASQ1 CASQ2 CAT CAVIN1 CAVIN2 CAVIN4 CCDC7 CCT6A CCT8 CHCHD3 CKB CKM CKMT2 CLYBL CMBL CNTLN COQ10B COQ3 COQ6 COQ7 COQ9 COX17 COX4I1 COX5B COX6B1 COX7A2L COXFA4 CPT2 CRAT CRYAB CRYZ CS CSRP3 CSTB CTSD CYB5R1 CYB5R3 CYC1 CYCS DAG1 DCD DCN DCXR DECR1 DES DHTKD1 DLAT DLD DLST DMD DNAJA2 ECH1 ECHDC1 ECHDC3 ECHS1 ECI1 ECI2 EEF1A2 EEF1G EEF2 ENO1 ENO3 ESD ETFA ETFB ETFDH FABP3 FAM162A FASN FAU FGG FH FHL1 FKBP3 FLNC FTH1 GAPDH GATD3 GBE1 GCDH GCSH GFM2 GLO1 GLUD1 GOT1 GOT2 GPD1L GPI GPT GPX1 GRAMD4 GRHPR GSTO1 GSTP1 GSTZ1 H1-0 H1-2 H1-4 H1-5 H2BC18 H4C1 HADH HADHA HADHB HAGH HARS2 HBA1 HDDC3 HDHD2 HIBADH HIBCH HINT1 HK1 HMGA1 HMGCL HMGCS2 HP HSD17B10 HSDL2 HSP90AB1 HSPA2 HSPA8 HSPA9 HSPB1 HSPD1 HSPE1 IARS2 IDH1 IDH2 IDH3A IDH3B IMMT IMPA1 ISYNA1 IVD KLHL41 KMT2C KTN1 L2HGDH LAP3 LDHA LDHB LGALS1 LMNA LMNB2 LUM LYPLA1 MACROD1 MAP4 MAPK12 MB MCCC1 MCEE MCU MDH1 MDH2 MECP2 MMAB MMUT MOCS1 MPC2 MRPL19 MRPS23 MRPS27 MRS2 MSN MT-ATP8 MTLN MYBPC1 MYBPC2 MYH1 MYH2 MYH4 MYH7 MYH9 MYL1 MYL11 MYL2 MYL3 MYOM1 MYOM2 MYOM3 MYOT MYOZ1 MYOZ2 NAA50 NARS2 NCBP1 NCOA2 NDUFA10 NDUFA2 NDUFA5 NDUFA7 NDUFA9 NDUFAB1 NDUFB3 NDUFB6 NDUFB9 NDUFS1 NDUFS5 NDUFS6 NDUFV1 NDUFV2 NDUFV3 NEB NIPSNAP2 NIPSNAP3A NIPSNAP3B NIT2 NNT NONO NPEPPS NPM1 NQO2 NR3C1 NUTF2 OCIAD1 OGDH OGN OXCT1 PACSIN3 PAFAH1B2 PAPSS1 PARK7 PCCB PDCD5 PDHA1 PDHX PDLIM2 PDLIM3 PDLIM5 PDLIM7 PFKM PGAM2 PGK1 PGM1 PHB1 PITRM1 PKM PLEC PLIN4 PLS3 PMPCA PNLIP PNPO PNPT1 PPIA PPIF PPT1 PRDX1 PRDX2 PRDX3 PRDX5 PRDX6 PREP PRKRA PTGES3 PTMS PTRHD1 PVALB PYGM RAD23A RANBP1 REEP5 RIDA RTF1 RTN3 RTN4 RYR1 S100A1 S100A10 S100A4 SARS2 SDHA SDHB SDR39U1 SEC14L3 SELENBP1 SERPINA1 SERPINC1 SERPINF2 SHMT2 SIRT5 SLC25A24 SLC25A3 SLC25A4 SMTNL1 SOD1 SOD2 SPATA20 SPR SPTB SRL SSBP1 STIP1 STOML2 SUCLA2 SUCLG1 SUCLG2 SYNPO2 TALDO1 TATDN1 TCP1 TEKT5 TF THUMPD2 TMLHE TMSB4X TNNI1 TNNI2 TNNT1 TNNT3 TPI1 TPM1 TPM2 TPM3 TPM4 TPR TRAP1 TRDN TRIM72 TST TTN TUBA4A TUFM TXNDC17 TXNRD2 UBE2M UBE2N UGP2 UQCRB UQCRC1 UQCRC2 VAPA VCL VCP VDAC1 VDAC2 VDAC3 VIM WDR1 XRCC6 YWHAG YWHAZ ZWILCH ZYX ZZEF1
